Paper: PMC4337563
Source: Rummagene, which extracts columns of genes from supplementary tables. Genes are given as human symbols even where the study used another organism, and not in the table's order.

Column: mbo001152158st1.xlsx-Hits_Data-Unnamed_0
Caption: above the set threshold of ZMAD of >2 for both FRET+/unsorted and FRET+/FRET− (see **Table S1**)  Annotated gene list for the significant shRNA candidates identified in the screen. shRNAs having a ZMAD of >2 for both FRET+/unsorted and FRET+/FRET− in a minimum of two independent experiments are listed. The table contains gene identification (ID), reference and position of the shRNA on the chromosome, targeted sequence, calculated ZMAD values for both ratios from each experiment, UCSC Genome Browser reference IDs (47), and a description of each gene  Table S1, XLSX file, 0.1 MB
Genes (357): A2M, ABCA1, ABCB9, ADAM19, ADAMTS18, ADD3, ADK, ADRA1A, AHCY, AHSG, AKAP11, AKAP6, ALCAM, ALDH1A2, ANKS1A, ANXA3, AQP4, ARFGAP3, ARG2, ARMC8, ART4, ASAH1, AXL, BBOX1, BBS4, BCAP29, BDNF, BIRC2, BIRC3, BMPR2, BRCA2, C1RL, C8A, C9, C9orf78, CALML5, CANX, CAPN2, CAPZA2, CASR, CCDC181, CCK, CCL19, CCNG1, CCR5, CCR8, CD248, CD44, CD59, CD83, CDC16, CDC27, CDC42BPA, CDC42EP3, CEACAM6, CEP68, CFLAR, CHKA, CHL1, CHRNA5, CHUK, CKAP4, CLDN15, CLEC2B, CLEC4E, CLIP1, CLTC, CLTCL1, CNGA3, CNN2, CNR2, CNTFR, COL2A1, COLEC10, COPB1, CORO2A, COX10, CPB1, CPD, CPM, CPSF4, CSRNP2, CTAGE1, CTDSP2, CYP51A1, DAZAP2, DCC, DECR1, DIS3, DLGAP4, DNAJB6, DNAJC13, DNAJC27, DOCK4, DUSP3, DUSP6, DYNC1LI1, DYNLL1, DZIP3, EFNB2, EGR3, EIF4EBP2, EIF5, ELL, EMC7, EN1, ENOPH1, EPHB3, ERLIN2, ESYT1, ETV1, F11R, FAM114A2, FAM149A, FBXW2, FGFR3, FKTN, FOLR1, FOXO1, FZD10, GABRR1, GALNT1, GET3, GM2A, GNAZ, GNG3, GOLGA3, GOLM1, GPR137B, GPR137C, GPR85, GPR87, GRK4, GRM1, GUCY2D, GYG1, GZMA, HAPLN1, HEMGN, HMBS, HOMER2, HSD17B11, HSF2, HSP90B1, HSPBAP1, HUS1, IFIT1, IKBKB, IL1R2, IL33, ISOC1, ITGA6, ITPRID2, KAT2B, KAT6B, KBTBD2, KCNJ15, KCNJ16, KCNMA1, KCTD3, KDM5A, KIAA0408, KNL1, KRAS, LAGE3, LAMA3, LGALS1, LGALS3, LGI2, LGR4, LGSN, LMF1, LRRC17, LRRTM1, LUM, LYRM7, LYST, MAMLD1, MAP4K5, MASP2, MCAM, MCM6, MDM2, ME1, MICU1, MKI67, MLST8, MME, MNDA, MOAP1, MRPL1, MRPL11, MRPL57, MYH11, MYO10, MYO6, MYOC, MYOZ2, NCAN, NCK1, NDUFS2, NEFL, NFATC2IP, NFKB2, NHLH2, NOL10, NOTCH2, NPAS3, NQO1, NR2C2, NTRK2, NUP153, OPCML, ORC3, ORM2, OSBPL11, P2RY2, PAPPA, PAPSS2, PARVB, PCDHA2, PCNT, PDE6A, PDE7B, PDSS2, PER2, PF4V1, PGR, PHIP, PIPOX, PLA2R1, PLAG1, PLAGL1, PLSCR1, PNPLA4, PON2, POPDC2, PPIC, PPP1CA, PPP2R5B, PRF1, PRKAR1A, PRKCA, PRKCB, PRNP, PRPH2, PRRG4, PSPH, PTGER4, PTH, PTP4A3, PTPN21, PTPRJ, QRSL1, RAB23, RAB27A, RAB32, RAB3B, RANBP2, RAPGEFL1, RASAL2, RASGRP1, RBM25, RCN2, RGS12, RNF139, SAMSN1, SCAF8, SCN1B, SEC23A, SEC24B, SEC63, SEL1L, SEMG2, SERTAD2, SGCD, SIGLEC6, SIPA1L3, SLC16A7, SLC17A4, SLC17A6, SLC17A7, SLC1A3, SLC2A3, SLC2A6, SLC38A2, SLC50A1, SLC5A3, SLC6A6, SLC9A6, SLCO2A1, SLN, SMAD2, SMARCAL1, SMARCD1, SNCAIP, SOS2, SPAG16, SPART, SPATA2, SPATA6L, SPEN, SPTBN5, SRP72, SSBP1, ST3GAL4, STAT1, STK3, STON1-GTF2A1L, STXBP3, SUMO3, SUOX, SWAP70, SYCP2, SYNCRIP, SYS1, SYT1, SYT16, TACC3, TAF11, TCERG1, TEX11, TEX12, TGFB2, THEMIS, TIA1, TKTL1, TM6SF1, TMED7, TMEM144, TMEM39A, TOR1A, TOX3, TPR, TRAPPC10, TRIM23, TSPAN15, TSPAN2, TTC33, TUSC2, UBQLN2, ULK2, USP9Y, UTP6, VAPA, VAV3, WIPF1, WSB1, WT1, ZBTB7C, ZNF195, ZNF236, ZNF267, ZNF345, ZNF43, ZNF7, ZNF76

Column: mbo001152158st1.xlsx-Hits-_Panther_analysis-Mapped_Ids
Genes (350): A2M, ABCA1, ABCB9, ADAM19, ADAMTS18, ADD3, ADK, ADRA1A, AHCY, AHSG, AKAP11, AKAP6, ALCAM, ALDH1A2, ANKS1A, ANXA3, AQP4, ARFGAP3, ARG2, ARMC8, ART4, ASAH1, AXL, BBOX1, BBS4, BCAP29, BDNF, BIRC2, BIRC3, BMPR2, BRCA2, C1RL, C8A, C9, C9orf78, CALML5, CANX, CAPN2, CAPZA2, CASR, CCDC181, CCK, CCL19, CCNG1, CCR5, CCR8, CD248, CD44, CD59, CD83, CDC16, CDC27, CDC42BPA, CDC42EP3, CEACAM6, CEP68, CFLAR, CHKA, CHL1, CHRNA5, CHUK, CKAP4, CLDN15, CLEC2B, CLEC4E, CLIP1, CLTC, CLTCL1, CNGA3, CNN2, CNR2, CNTFR, COL2A1, COLEC10, COPB1, CORO2A, COX10, CPB1, CPD, CPM, CPSF4, CSNK1A1, CSRNP2, CST6, CTAGE1, CTDSP2, CYP51A1, DAZAP2, DCC, DECR1, DENND4C, DIS3, DLGAP4, DNAJB6, DNAJC13, DNAJC27, DOCK4, DUSP3, DUSP6, DYNC1LI1, DYNLL1, DZIP3, EFNB2, EGR3, EIF4EBP2, EIF5, ELL, EMC7, EN1, ENOPH1, EPHB3, ERLIN2, ESYT1, ETV1, F11R, FAM114A2, FAM149A, FBXW2, FGFR3, FKTN, FOLR1, FOXO1, FZD10, GABRR1, GALNT1, GET3, GM2A, GNAZ, GNG3, GOLGA3, GOLM1, GPR137B, GPR137C, GPR85, GPR87, GRK4, GRM1, GUCY2D, GYG1, GZMA, HAPLN1, HEMGN, HMBS, HOMER2, HSD17B11, HSF2, HSP90B1, HSPBAP1, HUS1, IFIT1, IKBKB, IL1R2, IL33, ISOC1, ITGA6, ITPRID2, KAT2B, KBTBD2, KCNJ15, KCNJ16, KCNMA1, KCTD3, KDM5A, KIAA0408, KNL1, KRAS, LAGE3, LAMA3, LGALS1, LGALS3, LGI2, LGR4, LGSN, LMF1, LRRC17, LRRTM1, LUM, LYRM7, LYST, MAMLD1, MAP4K5, MASP2, MCAM, MCM6, MDM2, ME1, MICAL3, MKI67, MLST8, MME, MNDA, MOAP1, MRPL1, MRPL11, MRPL57, MYH11, MYO10, MYO6, MYOC, MYOZ2, NCAN, NCK1, NDUFS2, NFATC2IP, NFKB2, NHLH2, NOL10, NOTCH2, NPAS3, NQO1, NR2C2, NTRK2, NUP153, OPCML, ORM2, OSBPL11, P2RY2, PAPPA, PAPSS2, PARVB, PCDHA2, PCNT, PDE6A, PDE7B, PDSS2, PER2, PF4V1, PGR, PHIP, PIPOX, PLA2R1, PLAG1, PLAGL1, PLSCR1, PNPLA4, PON2, POPDC2, PPIC, PPP1CA, PPP2R5B, PRF1, PRKAR1A, PRKCA, PRKCB, PRNP, PRPH2, PRRG4, PSPH, PTGER4, PTH, PTP4A3, PTPN21, PTPRJ, QRSL1, RAB23, RAB27A, RAB32, RAB3B, RANBP2, RAPGEFL1, RASAL2, RBM25, RCN2, RGS12, RNF139, SAMSN1, SCN1B, SEC23A, SEC24B, SEC63, SEL1L, SEMG2, SERTAD2, SGCD, SIGLEC6, SIPA1L3, SLA2, SLC16A7, SLC17A4, SLC1A3, SLC2A3, SLC2A6, SLC38A2, SLC5A3, SLC6A6, SLC9A6, SLCO2A1, SLN, SMAD2, SMARCAL1, SMARCD1, SNCAIP, SOS2, SPAG16, SPART, SPATA2, SPEN, SPTBN5, SRP72, SSBP1, ST3GAL4, STAT1, STK3, STXBP3, SUMO3, SUOX, SWAP70, SYCP2, SYNCRIP, SYS1, SYT1, SYT16, TACC3, TAF11, TCERG1, TEX11, TEX12, TGFB2, TIA1, TKTL1, TM6SF1, TMED7, TMEM144, TMEM39A, TOR1A, TOX3, TPR, TRAPPC10, TRIM23, TSPAN15, TSPAN2, TTC33, TUSC2, UBQLN2, ULK2, USP9Y, UTP6, VAPA, VAV3, WIPF1, WSB1, WT1, ZBTB7C, ZNF195, ZNF236, ZNF267, ZNF345, ZNF43, ZNF7, ZNF76

Column: mBio.02023-14.nxml--Category_and_gene_symbol
Caption: 5 that were predicted to have no phenotype (ZMAD < 2 for both ratios) (**Table 1**)  Summary of pore formation and YopH-TEM translocation data for all shRNAs tested in this studyAvg (% vector control)ZMAD > 2: FRET+/unsorted, FRET+/FRET−CALML5CANXCCR5 1CCR5 2CCR8CD59CLTCCOPB1DNAJB6DNAJC13DNAJC27DYNC1LI1HSP90B1MYO6PCDHA2PRKCARAB27ASEC24BSEC63SPTBN5SUMO3SYT16TRAPPC10ZMAD > 2: FRET/+unsortedARFIP2CAMSAP1DNAJC6HIP1Rock2TTPALUBQLN3ZMAD < 2: FRET/+unsorted, FRET/+FRET−APODCOPS8CYP39A1SPTAN1ARF1ARF6HSPA8RHOA
Genes (35): APOD, ARF1, ARF6, ARFIP2, CALML5, CAMSAP1, CANX, CCR8, CD59, CLTC, COPB1, COPS8, CYP39A1, DNAJB6, DNAJC13, DNAJC27, DNAJC6, DYNC1LI1, HIP1, HSP90B1, HSPA8, MYO6, PCDHA2, PRKCA, RAB27A, RHOA, SEC24B, SEC63, SPTAN1, SPTBN5, SUMO3, SYT16, TRAPPC10, TTPAL, UBQLN3

Column: mbo001152158st2.xlsx-Oligos-Unnamed_0
Caption: on the shRNA sequence information obtained from the sequenced sorted and unsorted pools (see **Table S2**)  List of shRNA oligonucleotides used in this study  Table S2, XLSX file, 0.04 MB
Genes (33): APOD, ARF6, ARFIP2, CALML5, CAMSAP1, CANX, CCR8, CD59, CLTC, COPB1, COPS8, CYP39A1, DNAJB6, DNAJC13, DNAJC27, DNAJC6, DYNC1LI1, HSP90B1, HSPA8, MYO6, PCDHA2, PRKCA, RAB27A, RHOA, SEC24B, SEC63, SPTAN1, SPTBN5, SUMO3, SYT16, TRAPPC10, TTPAL, UBQLN3
